Paper: PMC5032032
Source: Rummagene, which extracts columns of genes from supplementary tables. Genes are given as human symbols even where the study used another organism, and not in the table's order.

Column: main.nxml--Gene_Symbol
Caption: sorting, we focused our subsequent analyses on these 40 hepatocyte-enriched transmembrane or GPI-anchored proteins (**Table 1**)  40 Cell Surface N-Glycoproteins Identified as Hepatocyte-Restricted Compared with 49 Other Human Cell TypesAADACABCA6ABCB11ABCC6ABCG8ANO1AQP9ART4ASGR1ASGR2C8ACDHR5CLRN3FAM151AFOLH1HFE2KLBNPC1L1SLC10A1SLC1A2SLC22A1SLC22A3SLC22A7SLC22A9SLC2A8SLC39A5SLC46A3SLC6A12SLCO1B1SLCO1B3TFR2TM4SF4TM4SF5TMEM110TMPRSS6TMUB1UGT1A4UGT2B15UGT2B4UGT2B7
Genes (40): UGT2B4 SLCO1B1 ASGR2 FAM151A ASGR1 SLC22A3 ABCG8 ABCA6 UGT2B15 TMUB1 SLC22A7 HJV SLC1A2 STIMATE UGT1A4 KLB CLRN3 ART4 TMPRSS6 TM4SF4 SLC39A5 NPC1L1 TM4SF5 ANO1 SLC6A12 SLC2A8 SLC22A1 UGT2B7 SLCO1B3 SLC10A1 SLC46A3 AADAC C8A TFR2 AQP9 CDHR5 SLC22A9 ABCB11 FOLH1 ABCC6

Column: mmc2.xlsx-2_Protein_Names_Annotations-Unnamed_2
Caption: N-glycosylation (NxS/T/C), although the majority of N-glycoproteins identified here are represented by multiple peptides (**Table S1**)  Table S1. 300 Cell-Surface N-Glycoproteins Identified by the CSC-Technology in Primary Human Hepatocytes, Related to Figure 2
Genes (297): TLR3 MGAT4B TSPAN33 BTD CD68 HJV APMAP TLL2 CD14 PVR NAGLU ALPL SLC29A1 SERINC1 ABCG8 TFRC ERBB3 FN1 ANO1 TMEM87B PLD3 ABCC2 ADCY9 TSPAN9 ELFN1 TMEM9 B3GNT2 ANGPTL4 CFHR1 SLC19A2 SLC22A7 DSG2 PSAP CPM FCGRT GALNT11 IL6ST TMED9 ABCA8 CXADR SLC2A4 SLC7A2 DSC2 AADAC SEL1L TM9SF3 ECE1 S1PR1 FBN1 SLC10A1 CP TMEM245 ADGRG6 PON2 CD163 LY75 AMBP NAALADL2 HLA-A MPZL2 MAN2B1 SLCO1B3 COL6A1 KIAA0319L SLC43A3 SLC2A8 HPN CD276 LGALS3BP GUSB PTPRJ SPPL2A C4A SIDT2 STIM1 UGT2B15 UGT2B4 IGF2R ABCB11 CLDND1 SORL1 CDC50B IFNAR1 IL18R1 F5 SLC46A1 SLC2A13 ITGA5 ITGB1 EMP2 CD46 CDHR5 MAN2A1 MPZL1 NECTIN1 CYBB SERPINA11 TM4SF4 RPN2 FOLH1 SLC1A2 PTGFRN NECTIN3 EPHB4 LAMB2 ENTPD7 PTPRF COL14A1 PCYOX1 ALCAM PIEZO1 PLXNB2 CD38 AGRN SIRPA BCAM ERBB2 TMEM87A IL17RA STT3A TMPRSS6 CPD ABCA6 IL1R1 ITGB5 ASGR2 LPA LRP1 BTN3A3 LEPR ICOSLG EPHA2 UGT2B7 ANPEP PON3 FAM151A CD59 HSP90B1 GPR107 SLC12A6 SLC46A3 ANGPTL6 TMUB1 NT5E EGFR SLC3A2 GLB1 TSPAN13 ABCC6 LDLR SLC11A2 SERPINA3 CLRN3 UGT1A4 HEPACAM SLC39A14 SLC39A5 CES1 SLC6A12 SLC2A9 BPNT2 DAG1 CFH MME SLC22A1 VTN SLC1A4 CD58 ANO6 ASAH1 SLC15A1 LAMC1 CFI LAMA5 MST1 ADAM10 KLB ATP1B1 ITGB2 ICAM1 ST3GAL6 MFAP4 ASPH CDC50A STIMATE TSPAN6 SERPINA1 CXCL16 ART4 M6PR BSG TXNDC15 MRGPRF LIPC CTSD ITGB3 CLU CD40 BST2 CD151 MET BTN2A1 FAM174A ATRN TFPI MSR1 RPN1 FAS APOH HYOU1 TFR2 ITGAV NPC1L1 ABCA1 KNG1 INHBE HPX TF FGB PLXNB1 LTBR ENPP1 GGT5 APOD GOLM2 TM9SF1 ASGR1 AGTR1 GPR39 AOC3 GGT1 LAMP1 F11R INSR ITGA1 SLCO1B1 CEMIP2 IFNGR1 AHSG LMBRD1 DPP4 CD82 SLC15A4 LNPEP TM4SF5 RFNG GLG1 SLC22A9 CHST7 ACP2 HP VNN1 TSPAN3 CPB2 ATG9A CNTFR LMAN2 PIGN SCARB2 ITGA6 ITIH3 TSPAN8 APOB CD47 THBS1 ABCB1 C8A FUCA2 GAA ENPEP SERPING1 LAMP2 AQP9 SSR1 ST3GAL1 ITFG1 CADM1 NPTN P2RX4 HSD11B1 SLC43A1 MERTK COL6A2 SCARB1 SYPL1 POGLUT3 CALU ACVR2A CDH2 CD63 ITIH4 STT3B IGSF8 PON1 ATP6AP1 SLC22A3 CEACAM1

Column: mmc2.xlsx-2_Protein_Names_Annotations-Unnamed_5; mmc2.xlsx-3_Atlas_Comparisons-Unnamed_4
Genes (60): IGSF8 CD151 MSR1 CD58 CD63 CD47 CD163 ERBB2 CD38 ENPEP LAMP1 IL17RA BCAM CD276 ITGA6 PTGFRN BST2 CD36 NECTIN1 CD68 TFRC IGF2R IL6ST S1PR1 ART4 ANPEP NECTIN3 ADAM10 DPP4 ICAM1 CDH2 CD14 PVR PTPRJ INSR TLR3 ITGA1 NT5E CD46 GGT1 ITGB2 LRP1 F11R CD40 ABCB1 IL18R1 ITGB1 CD82 IFNGR1 FAS BSG ITGAV CD59 ALCAM ITGB3 ICOSLG LAMP2 ITGA5 MME LEPR

Column: mmc4.xlsx-1_Liver_Signature_Genes-Table_S3_related_to_Figure_6B_and_6C_Enrichment_of_liver_signature_genes_in_SLC10A1_sorted_iPSC-derived_hepatocyte-like_cells
Caption: in the SLC10A1-positive cell population compared with unsorted and negative cell populations (Figure 6B; **Table S3**)  Table S3. Enrichment of Liver Signature Genes in SLC10A1 Sorted iPSC-Derived Hepatocyte-like Cells, Related to Figures 6B and 6C
Genes (35): HP AHSG TDO2 ATF5 F2 MAT1A AMBP CPB2 SERPIND1 FGA PON1 KNG1 ITIH3 APOA2 FGG CFHR2 RNASE4 C6 ITIH2 CFB APOC2 UGT2B28 APCS HPX SERPINC1 ITIH4 VTN CYP3A4 CYP2E1 C5 ITIH1 CRP APOH HABP2 C8B

Column: mmc4.xlsx-1_Liver_Signature_Genes-Unnamed_2
Genes (37): ORM1 ATF5 SERPINC1 UGT2B28 CYP3A4 AHSG C6 APOA2 CYP2E1 C5 HPX FGA C8B ITIH2 HP APOC2 CRP ITIH3 FGG ITIH1 APCS TDO2 VTN CFHR2 CFB AMBP AGXT ITIH4 MAT1A APOH KNG1 F2 RNASE4 CPB2 SERPIND1 PON1 HABP2

Column: mmc4.xlsx-2_Top_10_for_Figure_6C-Table_S3_related_to_Figure_6B_and_6C_Enrichment_of_liver_signature_genes_in_SLC10A1_sorted_iPSC-derived_hepatocyte-like_cells
Genes (36): MAT1A ITIH2 GAPDH APOH C8B APCS AMBP FGG ATF5 HP VTN CRP HABP2 SERPINC1 CFB C5 C6 KNG1 AHSG CYP2E1 APOA2 ITIH3 RNASE4 ITIH1 HPX FGA CYP3A4 APOC2 PON1 F2 CFHR2 CPB2 ITIH4 SERPIND1 TDO2 UGT2B28

Column: mmc4.xlsx-2_Top_10_for_Figure_6C-Unnamed_2
Genes (38): APOH AGXT C6 FGA HP ITIH4 KNG1 CPB2 F2 VTN PON1 CYP2E1 HPX ATF5 TDO2 ITIH1 CFB HABP2 C8B APCS ORM1 APOA2 ITIH2 AHSG FGG SERPIND1 AMBP MAT1A SERPINC1 UGT2B28 ITIH3 CYP3A4 CFHR2 CRP GAPDH APOC2 RNASE4 C5
